Gene lists read by software from the paper's tables and supplementary files (Rummagene). Names were converted to human gene symbols, whatever the organism studied; row order is not kept.

Genes (1561): TNFSF13B, ADH1C, EPHA10, SMAD1, LMAN2L, CA6, MDGA2, ANGPTL3, REG1A, PROK2, PDGFD, EFEMP1, DSC2, MET, TMEM132B, SEPSECS, ENSA, LEFTY2, FOLH1, PGM1, LRPAP1, PIGR, TNFRSF6B, NT5M, NFASC, HMBS, KIRREL2, SUMO2, HNRNPAB, VAT1, TIMP4, CSF2RB, BTD, CSK, ADAMTS15, MRC2, ARF4, PKDCC, DTD1, APOF, ALDOC, PCDH9, CHAD, POSTN, NTNG1, GM2A, ALDH3A1, CRP, GUCA2B, FABP1, PLEKHA1, NOTCH3, SCARF2, CDH5, FAP, HPGDS, PMM1, LGMN, GZMB, GHR, IFI16, PTK7, A4GALT, DYNLL2, REG3G, GLTPD2, FCRL4, TXNL4B, RECQL, GUK1, CST2, REG4, PRDX6, CBLN4, SERPINE2, CXCL5, NUDT2, IGDCC4, UROD, LRP8, PDHX, GNRH2, PDXK, S100A9, NCAN, PNLIP, NTN4, CNTN5, CRK, SPINK1, LAYN, CD109, CINP, CPLX2, PF4V1, BOLA1, CNPY3, IGFBP6, DNAJC27, TNFRSF17, EPHA4, STX8, GSN, CRHBP, MTHFD2, HSPG2, KLK11, IGFBP1, CA1, FAM20B, TIRAP, ULK3, MINPP1, CRYBB1, MPST, MSMP, COL6A1, CAT, LHB, TNFAIP8, HAPLN1, LDHB, UBASH3B, PSAT1, B4GALT7, TIMP2, GGH, ENTPD5, SFRP1, CMPK1, SYT11, SMAD2, EPHA5, IGFBP4, SMAP1, LINGO1, GALNT16, CPB1, PRSS8, OAF, TXNDC5, INSL5, NFU1, MIA, GSR, FDCSP, PDCD6IP, DNAJC10, POMGNT2, CD177, CEACAM8, CLEC4C, TAGLN, LYZ, C6, SWAP70, TIMP3, GLIPR1, MAGI2, DTYMK, CXCL8, PDGFA, C1S, OLFM2, PMM2, PCNP, FKBP4, PLEKHA7, LRRC4B, PHPT1, SPINT2, SIRPA, GATM, LRP1, MFGE8, MMP8, PGLYRP2, ANTXR2, CTSD, MAPK3, ENTPD1, GUSB, ATG7, CRIP2, MMP13, LEAP2, CASS4, IGFBP5, C11orf68, FABP2, TCEA1, HAGH, EGF, NOTUM, FSTL1, CPB2, CNN1, LAMC2, NAPG, IL2RB, DOK2, ITPKA, ENDOU, SIGLEC9, PCBD2, CD59, SUMO3, POLM, GCLM, COMT, GCA, ITGA2, NID2, CNTN4, MRC1, CSF1R, PRSS27, DECR1, RNASET2, AMBP, IDO1, SDF2L1, SNPH, FGFBP3, KLK14, NPNT, C1QTNF9, IL17RD, IGF1R, RBP1, TNFRSF9, APOA1, MMP1, BPI, SH3GLB2, SNX8, CFHR3, MCF2L, ITIH2, SLMAP, TIGIT, PAK4, PLTP, HBEGF, IL33R, PPIC, PDCD5, CFI, ARSK, BPIFA2, DDOST, PDE5A, DCTD, SERPINB4, SORD, DPY30, PTGFRN, SPATA20, PARK7, CCDC50, DPEP1, TNFSF12, C8G, PCOLCE, RCAN1, C5, ROR2, BMPER, AFM, PLXNB2, HDHD3, KIAA1549L, LCT, PDGFRA, TMEM9, PRND, ACVRL1, AGRP, PTPRS, GSTM3, KLB, CDCP1, CXCL16, TALDO1, NDRG3, MTHFS, LECT2, SPINK7, A4GNT, DEF6, EVA1C, CRAT, FTL, FSTL3, LPO, MFAP2, VAV1, DSCAML1, BCAM, COL6A2, SOSTDC1, RNPEP, PRSS3, TIE1, CA3, IL1RAP, ALDH1A1, PDGFRB, RIPK2, KLK7, CPLX1, BMP1, ACBD6, TAPBPL, PMVK, IL22, PSAPL1, KLKB1, CD14, ANG, B4GALT2, CYTL1, KPNA2, FH, PGLS, UST, CD8A, ADGRF5, SERPING1, G3BP1, CXCL9, RMDN1, ANXA1, ENPEP, PDCD6, SPINK2, MMP7, COL9A1, STAT3, FAS, PF4, GXYLT1, CCDC80, ALDOB, FCN2, RNASE4, PARP1, PCDH10, FCN3, FLRT3, MATN3, TPSB2, ESAM, CRNN, HSPB1, MAPRE2, EPHA2, IL9, GFRA1, SERPINA11, A2ML1, ITLN1, MGAT4C, MMP10, FGFRL1, SFTPD, ANGPT2, ADAMTS5, SERPINA4, METAP1, CLN5, NPPA, UBLCP1, ACP1, MAP1LC3A, MANSC4, PDCD1LG2, TSTD1, PTGES2, ADH5, TLL1, TRDMT1, GCKR, PPCS, RAB21, PAWR, XRCC4, IFNAR1, SPP1, H6PD, DAPK2, CTSE, SLAMF7, GLRX3, HINT1, CA12, SNUPN, LYPD3, GMEB2, TP53I3, PLOD3, ASPH, AMY2A, CD5L, FGFR1, PRKCSH, MSR1, TNFAIP6, TNFSF14, F2, SCUBE1, GLO1, NAGLU, POLI, PELO, ECI2, MFNG, GSTO1, CXCL12, CCNH, C9, KLK3, FAM20A, PIAS4, PTGR1, CST3, BDNF, TESC, NEGR1, CD200, COLEC12, FAM151A, SH3BP2, BCAN, DMKN, MAP2K3, DNAJB1, CDNF, PAPSS1, SIGLEC12, HTRA1, CA13, UGDH, CREB3L4, PGM2, MXRA7, POR, LOXL3, CHRD, MAPK12, CBR3, ITIH1, TGFBR3, WFDC1, AK1, FCER2, GRPEL1, GAS1, STAMBPL1, CCL19, ACAT2, F5, RPN1, GLCE, TNFRSF11B, SCGN, RAB1A, SCUBE3, ANGPTL1, GKN2, AHSG, ADIPOQ, HSPA5, IDUA, TFF1, AP1G2, ASL, MYO6, SELL, STAU1, SCO2, SCG3, SH3BGRL3, NUCB1, VWF, SFRP4, NQO1, MMP19, CHIT1, CHRDL2, PPIH, CRADD, IL22RA2, CLEC11A, ALKBH3, ADAMTSL2, BTN3A3, MAX, SGTA, DNAJB9, PEBP1, FRZB, PLXNA1, NUDT9, PTHLH, SPINT3, CRTAC1, CILP2, ZFAND1, APOBEC3G, MANBA, ACADM, HOMER2, IL1R2, PGLYRP3, CD244, SF3B4, LANCL1, SEMA3C, OXT, CYB5D2, TMEM190, ADAM15, CD72, SIRPB1, KLC1, BID, DUT, TNFSF15, B4GALT6, HS3ST3B1, PTK2B, HYAL1, NAT1, GC, QDPR, HBZ, RFK, PGD, CELA2A, UBXN2B, DAPP1, C1QC, FBLN1, CTSF, CAMK2D, TNR, CCL27, BCAT2, EFNB2, SFTPB, FASN, MPO, MBL2, VCAN, PNKP, FCRL3, CD33, SNX1, CCL7, A1BG, OVCA2, CETN3, TEK, ARG1, S100A12, NETO1, NME2, AKR7A3, PSG4, XCL2, CCL8, PIP, DLL4, FBP2, CTSV, RARRES1, RET, EBI3, SMTN, NOTCH1, ATRN, BPHL, MCL1, FHIT, USP8, APOE, ALOX15B, HABP4, WFIKKN2, HDHD2, PGLYRP1, SUB1, RNASE3, CST4, CD48, GFRAL, ANGPT1, NQO2, SCIN, IDI1, LRRC4C, UXS1, NRCAM, AMY1A, CHST11, ERAP2, HSD17B14, SEMA3G, TMEM132D, ARL3, LSAMP, SERPINA3, GNPTG, THBS4, CPXM1, FLT1, DSC3, PARP16, SPINT1, ARSA, TEAD4, SERPINB5, CYB5A, LCN2, SERPINC1, SPOCK2, ATF6, CCS, COL2A1, TPP1, EIF2B1, B3GAT3, ENG, ANGPTL4, RNASE2, NPTXR, RGMB, INPP5B, IDH1, GSTP1, GMDS, DDX19A, SAA4, TRIM3, AASDHPPT, FMOD, LY75, NMT2, ARSB, GSTZ1, ROR1, ENPP2, ATOX1, PSMB4, SMOC2, DSG2, MAN1C1, CNTN2, KLK15, CRH, GBP2, CRYZ, TREML1, CPOX, ACYP2, FKBP1B, FBP1, S100A7, CDON, ARHGAP25, RAD23B, HK2, LTBP4, SMOC1, LIPN, CD4, FIS1, POMC, ART4, NEO1, THYN1, WWOX, C1orf198, CD163, MX1, MMAB, CYB5R2, COL15A1, MUSK, AMIGO2, REG1B, RPIA, JMJD6, TNFRSF1B, BCL2L2, IGFBP2, ACADSB, CD7, CRELD1, NAAA, FKBP2, PRDX1, RRM2B, GREM2, IL18BP, SH3BGRL2, IVD, CPQ, CHST15, APOA4, AMY2B, SPARCL1, POGLUT1, ST13, VOPP1, DNAJB6, INSR, CST1, GP5, CMBL, EVL, IFNLR1, CTSZ, ECM1, PCNA, TCN1, LRP4, ANKRD27, STARD5, FCRLB, NTN1, PRPSAP1, REN, CRISPLD2, TBCB, GNLY, CX3CL1, ABLIM3, SAT2, NT5E, ARHGEF25, DNAJB11, TMEM106A, NCAM1, INHBA, NPTX2, CD160, OPCML, BIN1, SIGLEC6, PRDX3, FAM171A1, BCHE, TBCE, CLPS, FCRL1, TMEM132A, FER, HGF, ICAM4, PKP2, LRRTM2, AGFG1, COLEC11, MMP16, PAFAH2, SPHK1, MCEMP1, MANEA, CROT, CPZ, STX7, ALDH2, ASF1A, ERBB3, AOC1, MAPK13, CASP14, NT5C3A, CXCL13, NIT2, TEC, ARFIP1, PAM, CR1, IGFALS, CTSH, PCYOX1, UPP1, MARK3, COL6A3, TPST1, FUT8, TFPI2, MST1, CFH, APOA5, LGALS3, LMAN2, DLK2, FGG, RAB6B, MPPED2, REG3A, SPINK6, ACP5, PZP, TMEM132C, TYMP, B3GNT2, EMILIN3, FN1, YWHAB, VTI1B, IL1RN, WIF1, TYRO3, NADK, NUDT12, ACBD7, TTL, S100A2, HEBP1, SMPDL3A, CACNA2D3, SEMA4C, PLEK, IGLL1, NAGK, PCSK7, DNAJC17, NT5C2, CCL21, SPOCK3, ADGRE2, ISG15, DHX58, DNAJB14, S100A6, NHEJ1, LANCL2, DNER, ALDH3B1, MVD, THG1L, MPG, RSPO1, SST, IRF2, DCP1A, ACOT13, RETN, DTD2, MDH2, TXNDC15, BLVRB, HEXIM2, SIGLEC7, RAB22A, ST3GAL1, ALCAM, GLRX, PTPRU, CD46, TRIO, PPT1, PLG, PRKCB, GRAMD1C, DNAJC30, CCL11, GAPDH, KIT, S100A16, COLGALT1, LRIG3, GZMM, SELPLG, ST6GALNAC6, ADH7, ROBO2, HHIP, VIM, ART3, PLXNA4, IL7R, KLK13, MPL, CARHSP1, VPS26A, ACE, ADM2, SIAE, NME4, IL25, CHL1, IL5RA, UNC5C, GSTM4, TES, KLK12, ENO3, ANXA5, ANXA2, CHST4, IDI2, KCNAB2, PRSS57, PREP, CHI3L1, C3, HDAC2, SERPINB1, NMT1, TCN2, CCL22, APOH, SYK, ADGRG5, PPIL1, LGALS8, APMAP, NRXN3, GPCPD1, IGFBP3, TWF1, IL17B, CA11, SERPIND1, CHGB, IL1R1, DBNL, AZGP1, ARL4D, EHBP1, LGALS2, SIRPG, GNMT, CSRP1, CALCB, WBP2, ENGASE, CR2, PTN, PLXNC1, DDX19B, HEXIM1, SPINK5, SEC22A, NOG, ALDH6A1, APP, PLAUR, PCSK2, S100A3, AKR1C4, CST5, RBP4, CD68, IL36R, XXYLT1, COL10A1, HSPA13, FAM177A1, MTHFD1, CLMP, IL10RB, TPM4, BMP7, PROC, DLX3, MAN2B2, IL12B, FCN1, MAPK9, ANXA7, RNASE6, PMEL, CLSTN1, KLK8, AOC2, TAGLN2, HIF1A, HSP90B1, MANF, PDLIM1, IL2RA, SRGN, UNC5D, TNFSF8, CNDP1, GRB10, INHBC, LRP12, FAM3B, TMEFF1, KNG1, SELE, FGF2, CD58, ZNRF3, GRAP, DUSP28, IL18R1, CLEC3B, DCXR, IL16, VNN2, ABHD10, NUDT5, P4HB, SERPINA5, VWC2, EIF4E2, KIAA2013, TLR3, SMPD1, B4GALT1, ST3GAL6, CARD9, STAMBP, LRP11, C4BPA, PTGDS, AFAP1L1, SCARA5, TG, PIANP, TLR1, FJX1, AKR1A1, HGD, GPT, RNASE1, AKR1B1, SAR1A, NAGPA, UGT1A1, ARRB1, MYOC, CA8, LCN1, NPL, QSOX2, NUTF2, GNPDA1, SCGB3A1, PEAR1, AGT, GRHPR, FLRT2, SVEP1, THSD1, VIT, CACYBP, ISOC1, AKR7A2, C7, F7, CD86, C1QTNF3, IBSP, IL15RA, VEGFA, PATE4, TREM2, TNFRSF19, EPHB2, HPSE, CLSTN2, PRMT3, RBKS, UNC5B, ERAP1, MSMB, NTRK3, B3GNT8, SERPINH1, UAP1, CFL2, PRPSAP2, CD209, TNFAIP3, CASP3, PRCP, PDGFRL, LAG3, PSG3, CSF3, FETUB, AMPD2, IGFBP7, ASRGL1, SERPINA9, RALB, SDSL, SLITRK5, IL11RA, GOLM1, RGMA, TXNDC12, MTRF1L, LGR5, CHST12, AGR3, IL6ST, PDK1, HADH, PILRA, NSFL1C, ADK, CDH17, NT5DC3, SRA1, NEK7, CHI3L2, PLCG2, CRTAM, TPSAB1, DPEP2, S100A4, FAH, C1QL1, RRM1, RPE, PCSK9, UROS, ITPA, KRT5, IGSF3, PLD3, SERPINE1, GSTA1, SECTM1, CRABP2, MATN2, PECR, MYDGF, PRKCA, FCGR2A, MYZAP, GABARAPL2, ENTPD6, FOXO3, PIP4K2A, ENO2, F10, AGRN, GPC5, RAB31, CD93, GBP1, BLVRA, F11, PSMA7, NANS, HIBCH, BDH2, DKK3, NRBP1, SLITRK6, ANXA4, PDLIM4, PTPRJ, STAT6, NRG4, GAS6, CLIC5, OSMR, PCBD1, RHOC, CNTN1, ATP1B2, CXCL6, GDF15, STIM1, TAC1, ACP6, NUDCD3, PPP2R5A, TREM1, APRT, DDR2, CD274, EPHB1, APOL1, FCGR2B, RSPO3, KRT1, MLN, OLFM1, NNMT, NPTX1, PEX14, PSG5, CA10, FOLR2, KIF1C, TFRC, VWA2, ADAMTS4, KREMEN1, PLCG1, ARPC1B, MMP12, TRIL, LBP, GPNMB, C1QTNF5, FBLN5, CBR1, SOD3, APCS, VTN, LUM, PCK1, ITIH4, ATXN3, CPM, KDR, CST7, MGP, TGM2, LCP1, ROBO1, ETFA, ACAN, GPC1, PLA2G7, SNRPA, PLXND1, SIGLEC5, GPC6, CKMT2, TFF2, INHBB, TNC, SULT2A1, ADAM22, LDHC, PRG3, CD200R1, EFNA5, EFNA3, CLEC1B, PPP1R14A, MAN1A2, LGALS9, HTATIP2, CHST9, ASGR1, NID1, VTA1, OLR1, LRP10, LRRC32, GGPS1, PDIA5, ADSL, ADH6, MDK, PSAP, PPIE, PCSK1, RAP1GDS1, TCEA2, OLA1, CXCL10, S100A14, FOXJ2, SLAMF6, SDF2, PROS1, SLIT2, EPHB4, ADM, NRP1, TRAPPC5, DNAJB12, MAP2K1, TPI1, MGAT1, CLIC4, BST1, DKK1, HEXB, USP15, HMOX1, ELMO1, LZIC, WFDC2, CNTFR, ACY1, EGFLAM, CLEC12A, SNAP29, GLB1, RAB3D, SYT5, METTL24, FKBP7, POFUT3, TCL1A, SIGLEC1, LTF, ICAM1, GPX7, LY9, MFAP4, GFRA2, GNPNAT1, DNAJB4, PYGL, SULT1A3, GRAP2, NBL1, FAM3D, TSG101, DARS2, PSG9, HS6ST1, APLP2, HRG, BTC, MXRA8, MAPK8, PLA2G1B, APOL3, CPA4, TNFRSF1A, GALP, SEMA4D, PGP, ADAM23, SEZ6L, CCDC126, RELT, OSTF1, RARRES2, SEMA6A, ANXA11, MATN4, PDE4A, SRL, PYY, KLRB1, TGM3, CPNE1, FCRL6, SLITRK3, LGR4, CCM2, STC1, OLFML3, IFNGR1, LAP3, HAVCR2, NELL1, POFUT1, TINAGL1, THBS2, NDST1, FGL2, MAGOHB, LGALS3BP, PLOD2, PCOLCE2, SNCA, IGSF8, ESM1, NRP2, ALAD, IRF3, BOC, MDGA1, SEMA3E, HSPH1, PLA2G12B, TIMD4, ACAA1, FAM171B, GLIPR2, SEMA4A, IL31, APOC3, LEPR, GSS, ASAH2, RSPO2, SAA2, PI3, ADAMTSL1, CTSS, MDH1, IHH, NTF3, LIMA1, RSPO4, SHH, CRLF1, CD36, CRKL, TWSG1, GLRX2, ALB, AIF1L, PPID, PXDN, SV2A, IGLON5, IL12RB1, CP, CFHR4, SERPINB8, PPA1, MTHFSD, SLPI, NPPB, EDAR, CFHR1, SEMA5A, LDLRAP1, KLK10, QPCTL, HPCAL1, TFF3, HGFAC, SEMA6B, CADM3, CBL, CCL28, CCL17, CCDC134, CRISP2, RGS18, DPT, RBM17, COL1A1, NCAM2, REXO2, TNFRSF21, FCGR3A, ICAM5, PENK, MAPKAPK2, DPYSL5, CAPZA1, FAIM, FAHD1, TREML2, DPP7, CBLN1, FSTL4, NFKB1, GPD1, NLGN1, PSMD9, CREG1, A2M, NCF1, MGAT2, SPARC, CD55, EDIL3, FOLR3, IGFLR1, FGR, LRIG1, LEP, VWA1, EIF1AD, CST6, THBS3, COMP, CNRIP1, UBE2C, NTM, XPNPEP1, CEL, SERPINA12, DDC, TGFBI, UGT1A6, RTN4IP1, WFIKKN1, PIK3CG, EGLN1, ESD, SERPINB13, ACAT1, ADH1A, DDAH1, PLAU, HP, SPON2, SPON1, PLAT, IGF2R, BOLA3, SDCBP2, DLK1, LYVE1, SPINK4, GZMK, CAPN2, ICOSLG, CLINT1, MAPRE1, GP1BA, KPNA6, PTPN7, PSMB1, FUT5, ENPP6, NTRK2, HS6ST3, GZMA, LRRC15, ASIP, RCN1, KL, AKR1C3, MMP2, LILRB3, PPA2, PLA2G2A, PFKM, CAMP, FGFBP1, SORCS1, SHBG, MCEE, FLT4, SELP, EGFR, EPO, CCL25, RANBP1, RTN4R, ANTXR1, GMPR, TPST2, LYPLAL1, APOC1, COCH, RBP7, IL17RA, ACADVL, EPB41, GALNT13, CNP, TF, ENPP7, UCMA, FGFR3, CXCL1, ERLEC1, ECHS1, HAVCR1, FCGR3B
Column: Table_1.XLSX-S7-Unnamed_67

Paper: PMC13661479
